Paper: PMC8074239
Source: Rummagene, which extracts columns of genes from supplementary tables. Genes are given as human symbols even where the study used another organism, and not in the table's order.

Column: 40478_2021_1180_MOESM1_ESM.docx-2-Antibodies
Caption: The written informed consent approved by the Johns Hopkins Institutional Review Boards (Approval No. NA0003276**1**)  Additional file 1
Genes (12): BDNF GFAP DLG4 MBP BCL2 TBR1 C3 GLP1R MAP2 GAPDH SATB2 BCL11B
